Paper: PMC9052529
Source: Rummagene, which extracts columns of genes from supplementary tables. Genes are given as human symbols even where the study used another organism, and not in the table's order.

Column: 13148_2022_Article_1272.nxml--Associated_genes
Caption: at FDR < 5%, with 16 genes at Bonferroni compared to non-BPD controls (Table **4**)  Representative cord blood genes altered in bronchopulmonary dysplasia (BPD)− 0.61PTPAPRDM2RBL2PPP2CACENPUSOX6CCNYCDK6HBZCASP4ALDH5A1ALOX12SSB*COPS8GNPNAT1SDC1BMPR2MYCNVSIG10MIB1SKISMARCC1DAB2UBA3− 0.69FUBP1AGERATMINCA4BACH2− 0.92LMAN1MCFD2F13A11.68NOS3*NADK2ADCY6OPA1PANK2PRXL2ASLC25A13ACSL3CPT2MFN1NDUFS1
Genes (23): VDR, BTBD9, TOMM7, NCOR2, IKZF2, AARS1, DUS3L, GBP3, PLPPR5, FRK, PDE10A, STARD13, SPOCK2, GJB6, CNNM2, SETMAR, TRPM2, RARRES1, C9orf152, HIPK2, ST6GALNAC3, RBPJ, EEF2K

Column: 13148_2022_Article_1272.nxml--dEx
Genes (41): SLC25A13, RBL2, CPT2, CASP4, CCNY, PANK2, UBA3, AGER, ADCY6, PPP2CA, CA4, NADK2, ATMIN, DAB2, GNPNAT1, PRDM2, SDC1, SMARCC1, VSIG10, NDUFS1, CENPU, MCFD2, CDK6, SKI, ACSL3, PTPA, MYCN, LMAN1, MFN1, ALDH5A1, SOX6, ALOX12, BACH2, MIB1, PRXL2A, BMPR2, HBZ, FUBP1, OPA1, COPS8, F13A1
